Paper: PMC12537198
Gene lists read by software from the paper's tables and supplementary files (Rummagene). Names were converted to human gene symbols, whatever the organism studied; row order is not kept.

Column: medi-104-e45338-s002.docx-1-Gene
Genes (5): BHMT2 BHMT ARSB DMGDH HOMER1
